Paper: PMC11864979 (part 2 of 2)
Gene lists read by software from the paper's tables and supplementary files (Rummagene). Names were converted to human gene symbols, whatever the organism studied; row order is not kept.

Column: 43018_2024_899_MOESM2_ESM.xlsx-Supplementary_Table_10-Unnamed_9
Genes (341): AAK1, ABL1, ACVR1, ADRB1, ADRB2, AKT3, ANKRD26, APC, AR, ARID1A, ARID1B, ARID5B, ARMC8, ATM, ATP1A1, ATR, ATRX, AURKC, AXL, BARD1, BCL11A, BCL11B, BCOR, BCR, BIRC3, BMPR1A, BRAF, BRCA1, BRCA2, BRD3, BRD4, BRD7, BRIP1, C11orf65, CAMK2G, CBFB, CBLB, CCDC6, CCND1, CCND2, CDC73, CDH2, CDK1, CDK8, CDKN1C, CEP57, CFTR, CHD1, CHD2, CHD4, CHEK2, COL18A1, COL1A1, COMT, CREBBP, CRLF2, CRTC1, CSMD1, CTNNB1, CTRC, CUX1, CYP2B6, CYP2C19, CYP2D6, DAXX, DCC, DDR1, DEK, DICER1, DIS3L2, DNMT1, EBP, EGFR, EGLN1, EGLN2, EML4, EMSY, EP300, EPAS1, EPCAM, EPHB4, EPHB6, ERBB4, ERG, ESR1, ETV1, ETV4, ETV6, EWSR1, EZH1, EZH2, FAN1, FANCA, FANCD2, FANCL, FANCM, FAS, FAT1, FBXO11, FBXW7, FGFR1, FGFR2, FH, FLT1, FLT3, FLT4, FOXE1, FOXL2, FRK, FUBP1, FUS, GATA6, GLI3, GNA13, GNAQ, GPC3, GRIN2A, HDAC2, HDAC6, HGF, HIF1A, HLA-B, HLA-C, HLA-DQA1, HLA-DQB1, HLA-DRB1, HNF1B, HSP90AA1, IDH1, IDO1, IFNGR2, IGF1R, IGF2R, INPP4B, INPPL1, INSR, IRF2, IRS1, IRS2, JAK2, JAK3, JUN, KDM5A, KDM5C, KDM6A, KDR, KIF1B, KLF4, KMT2A, KMT2B, KMT2C, KRT222, LATS2, LIG4, LRP1B, LRRK2, LZTR1, MAF, MAGI1, MAP2K3, MAP2K5, MAP3K1, MAP3K13, MAP3K14, MAP3K4, MAX, MDM2, MECOM, MED12, MERTK, MET, MGA, MGMT, MLH1, MLH3, MLLT10, MLLT3, MN1, MRE11, MSH2, MSH3, MSH4, MSH6, MSR1, MTRR, MX1, MXI1, MYB, NBN, NCOA1, NCOA3, NF1, NFE2L2, NLRC5, NOTCH2, NOTCH4, NPM1, NRG1, NRG2, NSD1, NSD2, NSD3, NT5C2, NTRK1, NTRK3, NUP98, P3R3URF-PIK3R3, PALLD, PARP2, PARP4, PAX3, PBRM1, PDGFB, PDGFD, PDIA3, PDK1, PHF6, PIK3C2G, PIK3CB, PIK3R1, PIK3R3, PKHD1, PLCG2, PMS1, PMS2, POLD1, POLE, POLQ, PRDM1, PREX2, PRKCI, PRKD1, PRKDC, PRKN, PRSS1, PSMB5, PTCH1, PTEN, PTK2, PTPN12, PTPRC, PTPRD, PTPRT, RAB4B, RAC2, RAD21, RAD50, RAD51, RAD51B, RAD54B, RAF1, RARA, RASA1, RB1, RBM10, RECQL4, RFC2, RFXAP, RHOA, RICTOR, ROS1, RPS20, RYR1, SBNO2, SDHA, SDHB, SDHC, SEC23B, SETBP1, SETD2, SF3B1, SGK1, SHH, SLC19A1, SLCO1B1, SLIT2, SMAD3, SMAD4, SMARCD1, SMARCE1, SMC3, SMO, SOX11, SOX9, SPEN, SPOP, SPTA1, SRD5A2, SRGAP1, SSTR1, SSX1, STAG1, STAG2, STAT3, STK11, SUZ12, TAF15, TAP2, TBK1, TCF3, TCF4, TCL1A, TEK, TERF2IP, TFE3, TGFBR2, TMPRSS2, TNFAIP3, TNFRSF11A, TNK2, TOP2A, TP53, TP53BP1, TPMT, TRAF5, TRAF6, TRRAP, TSC1, TTK, UBR5, UGT1A10, UGT1A3, UGT1A4, UGT1A5, UGT1A6, UGT1A7, UGT1A8, UGT1A9, UGT2B7, UNG, USP34, VHL, WRN, XPC, XPO1, XRCC6, YAP1, ZAR1L, ZFHX3, ZNF217, ZRSR2

Column: 43018_2024_899_MOESM2_ESM.xlsx-Supplementary_Table_11-Unnamed_9
Genes (561): AAK1, ABCB1, ABCG2, ABL1, ABRAXAS1, ACD, ACVR1, ADGRA2, ADRB1, AIP, AIRE, AKT1, AKT2, ALK, ALOX12B, ANKRD26, APC, APOBEC3A, APOBEC3B, AR, ARAF, ARID1A, ARID1B, ARID5B, ASXL1, ATM, ATRX, AURKA, AURKB, AURKC, AXIN1, AXIN2, AXL, BARD1, BAX, BCL11B, BCL6, BCL9, BCL9L, BCOR, BCORL1, BCR, BIRC3, BIRC5, BIVM, BIVM-ERCC5, BMPR1A, BORCS8-MEF2B, BRAF, BRCA1, BRCA2, BRD3, BRD4, BRD7, BRIP1, BUB1B, C11orf65, CAMK2G, CARD11, CASP8, CBL, CBLB, CCDC6, CCND1, CCND2, CCND3, CCNE1, CD79A, CD79B, CD82, CDC73, CDH1, CDH11, CDH2, CDH5, CDK1, CDK8, CDKN1A, CDKN1B, CDKN2A, CDKN2B, CFTR, CHD1, CHD2, CHD4, CHEK1, CHLSN, CIITA, CNKSR1, COL18A1, COL1A1, COMT, COQ2, CRLF2, CRTC1, CSF1R, CSF3R, CSMD1, CTNNA1, CUX1, CYLD, CYP1A2, CYP2A7, CYP2B6, CYP2C19, CYP2C8, CYP2D6, CYP3A4, CYP4F2, DAXX, DCC, DDB2, DDR1, DDR2, DDX11, DDX41, DEK, DICER1, DIS3L2, DNMT1, DOT1L, DPYD, EBP, EED, EFL1, EGFR, EGLN1, EGLN2, ELAC2, ELF3, EME1, EML4, EMSY, EP300, EPAS1, EPHA2, EPHB4, ERBB2, ERBB3, ERBB4, ERCC2, ERCC3, ERCC4, ERCC5, ERG, ESR1, ETV1, ETV4, ETV6, EWSR1, EXO1, EXT1, EXT2, FAN1, FANCA, FANCB, FANCC, FANCD2, FANCD2OS, FANCE, FANCG, FANCI, FANCL, FANCM, FAT1, FES, FGF10, FGF23, FGF6, FGF9, FGFBP1, FGFR1, FGFR2, FGFR3, FGFR4, FLCN, FLT1, FLT3, FLT4, FOXA1, FOXA2, FOXE1, FOXL2, FOXO1, FOXO3, FOXP1, FOXQ1, FRK, FUS, GATA2, GATA3, GATA4, GGT1, GLI1, GLI2, GLI3, GNA11, GNA13, GNAS, GPC3, GRM3, GSK3A, GSTP1, H3C2, HABP2, HDAC1, HDAC2, HDAC6, HGF, HIF1A, HLA-A, HLA-B, HLA-C, HLA-DPB1, HLA-DQA1, HLA-DQB1, HLA-DRA, HLA-DRB1, HNF1A, HNF1B, HOXB13, HSD3B1, HSP90AA1, HSP90AB1, HTR2A, ID3, IDH2, IDO1, IFNGR1, IFNGR2, IGF1R, IGF2R, IKBKB, IKBKE, IKZF1, IKZF3, IL1B, INPP4A, INPP4B, INSR, IRF1, IRF2, IRS2, ITPA, JAK1, JAK2, JAK3, KDM5A, KDM5C, KDM6A, KDR, KEAP1, KIAA1549, KIF1B, KLC1, KLF2, KMT2A, KMT2B, KMT2C, KMT2D, KNSTRN, KRAS, KSR1, LATS2, LIG4, LRP1B, LRRK2, LSM3, LTK, LZTR1, MAGI1, MAGI2, MAP2K2, MAP2K3, MAP2K4, MAP2K5, MAP2K6, MAP2K7, MAP3K1, MAP3K13, MAP3K4, MAP3K6, MAP3K8, MAPK11, MAPK12, MAPK14, MAPK3, MBD1, MC1R, MDC1, MDM4, MECOM, MEN1, MERTK, MGA, MGMT, MLH1, MLH3, MLLT10, MRAS, MRE11, MS4A1, MSH2, MSH3, MSH4, MSH6, MSR1, MST1R, MTAP, MTHFR, MTOR, MTRR, MUC1, MUTYH, MXI1, MYB, MYCL, MYH11, MYH9, NAT2, NBN, NCOA1, NCOA3, NCOR1, NF1, NFKB1, NFKB2, NFKBIA, NFKBIE, NIN, NLRC5, NOTCH1, NOTCH2, NOTCH3, NOTCH4, NQO1, NR1I3, NRAS, NRG1, NRG2, NSD1, NSD2, NT5E, NTRK1, NTRK2, NTRK3, NUMA1, NUTM1, OPRM1, P3R3URF-PIK3R3, PAK1, PAK3, PAK4, PAK5, PALB2, PALLD, PARP1, PARP2, PARP4, PAX3, PAX5, PAX7, PBRM1, PBX1, PCCB, PDCD1, PDCD1LG2, PDGFA, PDGFB, PDGFC, PDGFD, PDGFRA, PDGFRB, PDIA3, PIK3C2A, PIK3C2B, PIK3C2G, PIK3CA, PIK3CB, PIK3CD, PIK3CG, PIK3R1, PIK3R2, PIK3R3, PKHD1, PLCG1, PLCG2, PLK1, PML, PMS1, PMS2, POLD1, POLE, POLQ, POT1, PPP2R2A, PREX2, PRKAR1A, PRKCA, PRKCI, PRKD1, PRKDC, PRKN, PRMT5, PRSS1, PSMB1, PSMB10, PSMB8, PSMB9, PSMC3IP, PSME2, PTCH1, PTEN, PTK2, PTK7, PTPN12, PTPRC, PTPRD, PTPRS, PTPRT, RAC2, RAD21, RAD50, RAD51B, RAD51C, RAD51D, RAF1, RALGDS, RARA, RASAL1, RB1, RBM10, RECQL4, RET, RFC2, RFWD3, RFX5, RHBDF2, RHOA, RICTOR, RINT1, RIPK1, RIT1, RMI2, RNASEL, RNF43, ROS1, RPS6KB2, RPTOR, RUNX1, RYR1, SAV1, SBDS, SBNO2, SDHA, SDHB, SDHC, SDHD, SEC23B, SETBP1, SF3B1, SH2B1, SH2B3, SIK2, SIN3A, SLC19A1, SLC26A3, SLCO1B1, SLIT2, SLX4, SMAD3, SMARCE1, SMC3, SMO, SOCS1, SOX9, SPEN, SPRED1, SPTA1, SRC, SRD5A2, SRGAP1, SRSF2, SSTR1, STAG1, STAT1, STAT5A, STK11, SUFU, SYK, SYNE1, TAF1, TAF15, TAP1, TAP2, TAPBP, TBK1, TBL1XR1, TCF3, TCF4, TCF7L2, TEK, TENT5C, TERF2IP, TERT, TET1, TET2, TFE3, TGFB1, TGFBR2, TMPRSS2, TNFAIP3, TNFRSF11A, TNFRSF13B, TNFRSF14, TNFRSF8, TNFSF11, TNK2, TOP2A, TP53, TP63, TPMT, TPX2, TRAF2, TRAF3, TRAF5, TRRAP, TSC2, TSHR, TTK, UBE2T, UBR5, UGT1A10, UGT1A3, UGT1A4, UGT1A5, UGT1A6, UGT1A7, UGT1A8, UGT1A9, UGT2B15, UGT2B7, UIMC1, USP34, USP9X, VEGFB, VHL, WRN, WT1, XIAP, XPA, XPC, XPO1, XRCC1, XRCC3, XRCC5, YES1, ZFHX3, ZNF703, ZNRF3, ZRSR2

Column: 43018_2024_899_MOESM2_ESM.xlsx-Supplementary_Table_12-Unnamed_9
Genes (213): ABL1, AKT3, APC, AR, ARID1A, ARID5B, ATG2B, ATM, ATP1A1, ATR, AURKC, AXL, BARD1, BCL11A, BCOR, BCR, BRAF, BTNL2, C11orf65, CARD11, CCDC6, CD38, CDH1, CDH2, CDK6, CHD1, CHD4, COL1A1, CREBBP, CRTC1, CSMD1, CTNNB1, CUL4B, CUX1, CYP4F2, DKC1, DNMT1, EBP, EGLN1, EML4, EMSY, EP300, EPAS1, EPHA3, EPHB4, EPHB6, ERBB4, ERG, ESR1, ETV1, ETV4, ETV6, EZH1, EZH2, FANCD2, FANCL, FANCM, FBXW7, FGFR1, FGFR2, FH, FLT1, FLT3, FLT4, FRK, FUBP1, FUS, GNA13, GNAQ, GPC3, GRIN2A, HGF, HLA-A, HLA-B, HLA-C, HLA-DQA1, HLA-DQB1, HLA-DRB1, HNF1A, HOXD8, HRAS, HSP90AA1, IDH1, IFNGR2, IL1RN, IL6ST, INPP4B, KDM5A, KDM5C, KDM6A, KDR, KMT2A, KMT2B, KMT2C, KMT2D, LRP1B, LRRK2, LZTR1, MAFA, MAGI1, MAP2K3, MAP3K1, MAP3K14, MAP3K4, MAPK11, MDM2, MED12, MET, MGA, MLH1, MLLT10, MRE11, MSH2, MSH4, MSH6, MSR1, MTHFR, MUC16, MXI1, MYB, NCOA1, NCOA3, NF1, NIN, NLRC5, NOTCH2, NPM1, NSD1, NUP98, P3R3URF-PIK3R3, PALLD, PARP2, PARP4, PBRM1, PDGFB, PDK1, PIK3C2G, PIK3CB, PIK3R1, PIK3R3, PKHD1, PLCG2, PMS2, POLE, POLQ, PRKCA, PRKDC, PRKN, PROM2, PRSS1, PSIP1, PSMB5, PTEN, PTK2, PTPRC, PTPRD, PTPRT, RAC2, RAD21, RAD51, RAD51B, RARA, RASA1, RB1, RECQL4, RFC2, RICTOR, ROS1, RYR1, SDHC, SEC23B, SETD2, SF3B1, SGK1, SLCO1B1, SLIT2, SMAD4, SMC3, SPTA1, SRD5A2, SRGAP1, SSTR1, SSTR3, SSX1, STAG2, STAT3, SUZ12, TAF15, TAP2, TBK1, TCF3, TCL1A, TEK, TFE3, TMPRSS2, TNFAIP3, TNFRSF11A, TOP2A, TP53, TP53BP1, TPMT, TRAF5, TRAF6, TRRAP, TSC1, UBR5, UGT2B7, UNG, USP34, WRN, XPO1, YAP1, ZFHX3

Column: 43018_2024_899_MOESM2_ESM.xlsx-Supplementary_Table_13-Unnamed_9
Genes (495): ABCB1, ABCG2, ABL1, ABL2, ABRAXAS1, ADGRA2, ADRB1, AIP, AKT2, ALK, ANKRD26, APC, ARAF, ARHGAP35, ARID1B, ASXL1, ATG2B, ATM, ATR, ATRX, AURKA, AURKB, AURKC, AXIN1, AXIN2, AXL, BAP1, BARD1, BCL10, BCL11A, BCL11B, BCL6, BCOR, BCORL1, BCR, BIRC3, BIRC5, BIVM-ERCC5, BMPR1A, BRAF, BRCA2, BRD3, BRD4, BRIP1, BTNL2, BUB1B, CAMK2G, CARD11, CASP8, CBLB, CCDC6, CCN6, CCND3, CD38, CD52, CD82, CDC73, CDH1, CDH11, CDH2, CDK1, CDK8, CDKN1A, CDKN2A, CDKN2B, CHD1, CHD2, CHD4, CHEK1, CHLSN, CIC, CIITA, CNOT3, COL1A1, COQ2, CREBBP, CRTC1, CRTC2, CSF1R, CSF3R, CSMD1, CTLA4, CUX1, CYLD, CYP1A2, CYP2A7, CYP2B6, CYP2C19, CYP2D6, CYP3A4, CYP4F2, DCC, DDB2, DDR1, DDR2, DDX11, DDX41, DEK, DICER1, DIS3, DIS3L2, DKC1, DNMT1, DNMT3A, DOT1L, DPYD, EGFR, EGLN1, EGR2, EGR3, ELAC2, ELF3, EML4, EMSY, ENOSF1, EP300, EPAS1, EPCAM, EPHA2, EPHA3, EPHA4, EPHB4, EPHB6, ERBB2, ERBB3, ERBB4, ERCC1, ERCC2, ERCC4, ERCC5, ERG, ERRFI1, ESR1, ESR2, ETV1, ETV4, ETV6, EWSR1, EXO1, EXT1, EXT2, EZH2, FANCA, FANCB, FANCD2, FANCE, FANCG, FANCI, FANCL, FANCM, FAS, FAT1, FBXW7, FES, FGF10, FGF4, FGF6, FGFBP1, FGFR1, FGFR2, FGFR3, FKBP1A, FLCN, FLT1, FLT3, FLT4, FOXA1, FOXE1, FOXO3, FOXP1, FOXQ1, FRK, FRS2, FUS, FYN, GABRA6, GATA2, GATA3, GLDN, GLI1, GLI2, GNA11, GNAQ, GNB3, GSK3A, GSTP1, H3C2, HGF, HLA-A, HLA-B, HLA-C, HLA-DQA1, HLA-DQB1, HLA-DRA, HLA-DRB1, HNF1A, HNF1B, HOXD8, HRAS, HSD3B1, HSP90AA1, HSP90AB1, HTR2A, ID3, IFNGR1, IFNGR2, IGF1R, IGF2R, IKBKB, IKBKE, IKZF1, IL1RN, IL2, IL7R, INPP4B, IRS2, ITK, JAK1, JAK2, JAK3, KAT6A, KDM5A, KDM5C, KDM6A, KDR, KEAP1, KIAA1549, KLC1, KLF2, KLHL6, KMT2A, KMT2B, KMT2C, KMT2D, KRAS, LATS1, LATS2, LIG4, LIMK2, LMO1, LRP1B, LRRK2, LSM3, LZTR1, MAFA, MAGI1, MAGI2, MAML1, MAP2K2, MAP2K3, MAP2K5, MAP2K7, MAP3K1, MAP3K14, MAP3K3, MAP3K4, MAP3K6, MAPK11, MAPK12, MCL1, MDC1, MDM4, MEN1, MET, MGA, MLH1, MLH3, MLLT10, MRE11, MSH2, MSH3, MSH4, MSH6, MSR1, MST1R, MTHFR, MTOR, MTRR, MUC1, MUC16, MUTYH, MXI1, MYB, MYC, MYCL, MYH11, MYH9, NAT2, NCOA1, NCOA3, NCOR1, NF1, NFKB1, NFKB2, NFKBIA, NFKBIE, NIN, NLRC5, NOTCH1, NOTCH2, NOTCH3, NOTCH4, NQO1, NRG2, NSD1, NT5C2, NTHL1, NTRK1, NTRK3, NUMA1, NUP98, OPRM1, PALLD, PARP1, PARP2, PARP4, PAX3, PAX5, PAX7, PBK, PBX1, PDCD1, PDCD1LG2, PDF, PDGFA, PDGFB, PDGFC, PDGFD, PDGFRA, PGR, PIAS4, PIK3C2A, PIK3C2B, PIK3C2G, PIK3CA, PIK3CD, PIK3CG, PIK3R1, PIK3R2, PKHD1, PLCG2, PML, PMS2, POLD1, POLE, POLH, POLQ, POT1, PRDM1, PRDM16, PREX2, PRF1, PRKAR1A, PRKCA, PRKD1, PRKDC, PRKN, PROM2, PRSS1, PRX, PSIP1, PSMB1, PSMB8, PSMB9, PSMC3IP, PTCH1, PTCH2, PTEN, PTGS2, PTK2, PTK7, PTPRD, PTPRT, RAC1, RAC2, RAD21, RALGDS, RARA, RARG, RASAL1, RB1, RECQL4, RET, RFX5, RHBDF2, RHEB, RICTOR, RINT1, RIPK1, RIT1, RNASEL, RNF43, ROS1, RPTOR, RUNX1, RYR1, SACS, SAV1, SBDS, SDHB, SDHC, SDHD, SEC23B, SEMA4A, SETBP1, SETD2, SF3B1, SHH, SIK2, SLC19A1, SLC26A3, SLCO1B1, SLIT2, SMAD3, SMAD4, SMARCA4, SMC1A, SMC3, SMO, SOCS1, SOX2, SOX9, SPEN, SPRED1, SPTA1, SRC, SRD5A2, SRGAP1, SRP72, SRSF2, SSTR5, STAG2, STAT1, STAT5A, STK11, SUFU, SUZ12, SYK, TAF15, TAP2, TBL1XR1, TCF3, TCF7L2, TEK, TENT5C, TERT, TET1, TET2, TFE3, TMEM127, TMPRSS2, TNFAIP3, TNFRSF11A, TNFRSF13B, TNFRSF14, TNFRSF1A, TNFRSF1B, TNFRSF25, TNFRSF8, TNFSF11, TNK2, TOP2A, TP53, TPMT, TPX2, TRAF2, TRRAP, TSC1, TSC2, TSHR, TYMS, UBE2T, UGT2B15, UGT2B7, UIMC1, USP34, USP9X, VEGFA, VEGFB, VKORC1, WAS, WASF3, WRN, WT1, XDH, XIAP, XPA, XPC, XPO1, XRCC1, XRCC3, XRCC5, ZFHX3, ZNF217, ZNRF3

Column: 43018_2024_899_MOESM2_ESM.xlsx-Supplementary_Table_14-Unnamed_1; 43018_2024_899_MOESM2_ESM.xlsx-Supplementary_Table_15-Unnamed_1; 43018_2024_899_MOESM6_ESM.xlsx-Fig_3g-Kinase_Name
Genes (267): ABL1, ABL2, ACVR1, ACVR1B, ACVR2A, ACVR2B, ACVRL1, AKT1, AKT2, AKT3, ALK, AXL, BLK, BMPR1A, BMPR1B, BMX, BRAF, BRSK1, BRSK2, BTK, BUB1B, CAMK1D, CAMK2A, CAMK2B, CAMK2D, CAMK2G, CAMK4, CAMKK1, CAMKK2, CDC42BPA, CDC42BPB, CHEK1, CHEK2, CLK1, CLK2, CLK3, CLK4, CSF1R, CSK, CSNK1G1, DAPK1, DAPK2, DAPK3, DCLK2, DDR2, DMPK, DSTYK, DYRK1A, DYRK1B, DYRK2, DYRK3, DYRK4, EEF2K, EGFR, EIF2AK1, EIF2AK2, EIF2AK3, EPHA1, EPHA2, EPHA3, EPHA4, EPHA5, EPHA6, EPHA7, EPHA8, EPHB1, EPHB2, EPHB3, EPHB4, ERBB2, ERBB4, FER, FES, FGFR1, FGFR2, FGFR3, FGFR4, FGR, FLT1, FLT3, FLT4, FRK, FYN, GRK2, GRK3, GRK4, GRK5, GRK6, GRK7, HASPIN, HCK, HIPK1, HIPK2, HIPK3, HIPK4, IGF1R, INSR, INSRR, IRAK1, IRAK4, ITK, JAK1, JAK2, JAK3, KDR, KIT, LCK, LIMK1, LIMK2, LRRK2, LTK, LYN, MAP2K1, MAP2K2, MAP2K4, MAP2K5, MAP2K7, MAP3K1, MAP3K10, MAP3K11, MAP3K2, MAP3K20, MAP3K21, MAP3K3, MAP3K5, MAP3K9, MAP4K2, MAP4K4, MAP4K5, MAPK1, MAPK10, MAPK13, MAPK15, MAPK3, MAPK7, MAPK8, MAPK9, MAPKAPK2, MAPKAPK3, MAPKAPK5, MARK1, MARK2, MARK3, MARK4, MASTL, MATK, MELK, MERTK, MET, MINK1, MKNK1, MKNK2, MST1, MST1R, MTOR, MUSK, MYLK, MYLK2, MYLK3, NEK1, NEK11, NEK2, NEK3, NEK4, NEK6, NEK7, NEK9, NLK, NTRK1, NTRK2, NTRK3, NUAK1, NUAK2, PAK1, PAK2, PAK3, PAK4, PAK5, PAK6, PASK, PBK, PDK1, PHKG1, PHKG2, PIM1, PIM2, PIM3, PKMYT1, PKN2, PKN3, PLK1, PLK2, PLK3, PLK4, PRKCA, PRKCG, PRKD2, PRKDC, PRKG1, PRKG2, PRKX, PTK2, PTK2B, PTK6, RET, RIPK2, RIPK4, ROCK1, ROCK2, ROS1, RPS6KA1, RPS6KA2, RPS6KA3, RPS6KA4, RPS6KA5, RPS6KA6, RPS6KB1, RPS6KB2, SGK1, SGK2, SGK3, SIK1, SIK2, SIK3, SLK, SRC, SRMS, SRPK1, SRPK2, SRPK3, STK16, STK17A, STK24, STK25, STK26, STK3, STK33, STK38L, STK39, SYK, TAOK2, TAOK3, TBK1, TEC, TEK, TGFBR1, TGFBR2, TLK1, TLK2, TNK1, TNK2, TSSK1B, TSSK2, TTBK1, TTBK2, TTK, TXK, TYK2, TYRO3, ULK2, VRK1, VRK2, WEE1, WNK1, WNK2, WNK3, ZAP70
